Source: Rummagene, which extracts columns of genes from supplementary tables. Genes are given as human symbols even where the study used another organism, and not in the table's order.

Genes (38): ACAT1 AKR7A3 ANXA2 APOA1 C3 CAT COPB1 CPA1 CPA2 CPB1 CPT2 CTRC ENPP1 F13A1 HPX HSPA9 LAMC1 LRRC59 LUM LYST NIN P4HB PARK7 PDIA4 PLEC PNLIPRP2 PPIB PRDX4 PRELP RPL12 RPL35 RPL38 RPL8 RPS11 RPS18 THBS2 TPM4 VCP
Column: main.nxml--Gene_Name
Caption: that 17 proteins were upregulated and 23 proteins were downregulated in the tumor tissue (**Table 1**)  The different expression proteins in PDAC tissuesCPA1HSPA9PNLIPRP2NUCB2/NEFAACAT1PRDX4CTRCRPS11CPB1RPL35CPA2RPL38PARK7AKR7A3P4HBLRRC59PDIA4RPL12PPIBCPT2RPS18ENPP1COPB1CATVCPANXA2PLECRPL8APOA1LYSTTPM4C3NINLAMC1PRELPLUMHPXPOSTN/ OSF2THBS2F13A1

Paper: PMC6154863
